Paper: PMC2854264
Source: Rummagene, which extracts columns of genes from supplementary tables. Genes are given as human symbols even where the study used another organism, and not in the table's order.

Column: v1.xml-Table_1-Gene
Genes (9): CD34, RUNX1, SOX2, TAL1, NANOG, TBXT, MIXL1, POU5F1, SPN
